Source: Rummagene, which extracts columns of genes from supplementary tables. Genes are given as human symbols even where the study used another organism, and not in the table's order.

Genes (27): C3AR1 CCR7 CCR8 CD163 CD1C CD84 CD8B CSF1R CSF3R FCGR3B FCRL2 FOXP3 FPR1 GATA3 HLA-DQB1 HLA-DRA IL13 IRF5 KIR2DL1 KIR2DS4 KIR3DL1 MS4A1 NRP1 SIGLEC5 TBX21 TNF VSIG4
Column: jir-14-2389.nxml--Cell_Type
Caption: the levels of most immune markers were significantly correlations with zc3h12d expression in LUAD (**Table 3**)  Correlation Analysis Between zc3h12d and Immune Cell Type Markers in TIMER DatabaseCORB cellFCRL2MS4A1CD8+ T cellCD8BNeutrophilCCR7CSF3RFCGR3BFPR1SIGLEC5MacrophageCD84CD163IRF5VSIG4Dendritic cellCD1CNRP1HLA-DRAHLA-DQB1TregsFOXP3CCR8MonocyteC3AR1CSF1RNK cellKIR2DL1KIR2DS4KIR3DL1Th1TNFTBX21Th2IL13GATA3Th17

Paper: PMC8214544
